Paper: PMC11502721
Gene lists read by software from the paper's tables and supplementary files (Rummagene). Names were converted to human gene symbols, whatever the organism studied; row order is not kept.

Column: MCO2-5-e776.nxml-TABLE_2-Metabolic_pathway
Genes (10): CPT1A, DARS2, HMGCS2, HNF4A, HSPD1, MPC1, SLC1A3, SLC25A22, SLC7A5, TSC1
